Paper: PMC13634748
Source: Rummagene, which extracts columns of genes from supplementary tables. Genes are given as human symbols even where the study used another organism, and not in the table's order.

Column: v1.xml-Table_3-Gene
Genes (5): CD86, GAPDH, IL10, IL6, MRC1

Column: mmc1.docx-0-ACHE
Genes (26): ACHE, ALOX5AP, AOC3, BCHE, CDC42, CYP11B2, F3, HTR3A, ICAM1, JAK2, KIT, LRRK2, MAOB, MAPK14, MET, NR3C2, NTRK1, PIK3CA, PIK3CB, PIK3CD, PIK3CG, PRF1, PRKACA, SELE, SLC1A3, SRC

Column: mmc1.docx-0-PGR
Genes (25): BAX, BCL2, BCL2L1, BIRC5, CASP3, CASP8, CCNB1, CCND1, CDK4, CDK6, CYP3A4, EGFR, HIF1A, LDLR, MTOR, NFE2L2, PCSK9, PGR, PIK3R1, PNMT, PTGES, PTGS2, STAT3, TERT, TP53

Column: mmc1.docx-0-CCL2
Genes (22): ABCB1, AKT1, CCL2, CTNNB1, CXCL8, CYCS, ERBB2, FOXO1, FOXO3, HSPA5, IL1B, IL6, LPL, MDM2, MMP2, MMP9, NFKBIA, PTEN, SIRT1, TLR4, TNF, VEGFA

Column: mmc1.docx-0-DDIT3
Genes (25): ABCA1, ABCC2, ANXA5, ATF3, BSG, COX5B, CYBB, CYP2C19, DAXX, DDIT3, GDF15, H2AX, HMGB1, JUN, KDR, MAPK1, MSR1, NFKB1, OLR1, PON1, PPARG, PTK2, RELA, SIRT3, SLC2A1

Column: mmc1.docx-0-ABCG2
Genes (24): ABCG2, BECN1, CASP9, CD274, CD44, CHUK, CXCR4, EZH2, FASLG, GATA2, HMOX1, IRS1, KCNQ1, MAP1LC3B, MAPK8, MAPT, NOS2, NOX4, OCLN, PARP1, PLAU, STAT6, TGFB1, TUG1

Column: mmc1.docx-0-SQSTM1
Genes (25): AGER, APAF1, APP, BACE1, BMP7, BRAF, CBL, CDKN1A, CYBA, CYP2B6, CYP2J2, DPP4, IL2RA, MAPK3, MLH1, MMP1, MTDH, NANOG, PIK3C3, RXRA, SLTM, SQSTM1, TGFBR1, TIMP2, TJP1

Column: mmc1.docx-0-HSPA8
Genes (22): ABCC1, ACTA2, ADAM10, CASP1, FOS, FOXP3, HNF4A, HSPA8, IDH1, IL5, INS, IRF3, JAK1, NLRP3, PREPL, SERPINE1, SLC7A11, TBK1, TGFBR2, ULK1, VCAM1, VIM

Column: mmc1.docx-0-NOTCH3
Genes (22): ABCC8, BRD4, CASP4, CAV1, DKK1, EIF2AK2, F2, FGF7, IDO1, IL18, ITLN1, LCN2, LEP, NOS3, NOTCH3, RETN, SHH, SPP1, STING1, TNFRSF10B, WNT5A, YAP1
